Source: Rummagene, which extracts columns of genes from supplementary tables. Genes are given as human symbols even where the study used another organism, and not in the table's order.

Genes (6): POLE, KRAS, PTEN, PIK3CA, TP53, ARID1A
Column: cells-14-01404.nxml-Table_1-Gene_Protein

Paper: PMC12427776
